Source: Rummagene, which extracts columns of genes from supplementary tables. Genes are given as human symbols even where the study used another organism, and not in the table's order.

Genes (135): COPG1 H2BC21 ACTA1 MYL6 RPS9 XPO1 SLC1A5 HNRNPH1 FLG2 RPL4 RPL3 TUBA1A RPS5 SLC25A6 DLST CCT6A RPL13A ALDOA DBN1 MCM7 RPL15 RPL7A SURF6 NPM1 HSPA9 RPL6 EEF1A1 RPS14 RPS3 MYH10 HSPA1A ACTN4 STING1 ENO1 RPLP0 XPNPEP3 RPL27A RPLP1 TPM4 RPS4X GAPDHS RPL31 FLNA RPL28 RPS25 EIF4A1 S100A9 YBX1 HNRNPA0 RPS10 H1-3 S100A7 RPS16 RPS2 RPS13 RPS3A LMNB1 CKB RAN RPS8 KPNA2 RPS7 PSMD1 MORC1 PKM GSTP1 VIM NUCLEOLIN RPL7 MCM3 RPL8 ANKHD1 CAND1 AGL TXN PRDX6 PHGDH H4C1 HSP90AA1 CCT5 MATR3 CCT4 LSM4 RPL12 NACA ACAT1 CFL1 SSB EEF2 RPL23A HSPA8 CKMT1A HSPD1 HNRNPA1 HMGB1 RPL13 GRN TUFM H2AC20 RPL17 TUBB4B EIF3A RPL23 LMNA PARP1 HRNR MDH2 CTPS1 HNRNPU CSTA RPLP2 UBA52 CCT3 RPL18 ALB CNTNAP4 RPS11 LDHB PCMT1 HNRNPC PHB2 CYB5R3 EEF1G PABPC3 SLC25A5 ATP5F1B CCT2 HNRNPM HSP90AB1 MYH9 PIP EIF3I ATP5F1A LMNB2 HSPA5
Column: Table_2.xlsx-STING-Vec-基因名称

Genes (121): RPL11 H2BC21 PPIA VIM HRNR HSP90AA1 HSP90B1 SOD1 FLNA XPNPEP3 MYH10 OXNAD1 IPO4 SURF6 SLC25A11 H3-3A S100A9 RPL8 RPS25 S100A8 CCT2 RPL5 HSP90AB1 CKB ACTA1 RPS7 ATP5F1B LMNA RPS13 MATR3 ENO1 RPL27A ANKHD1 DCD EEF1G HSPD1 RPL3 NME1 SSB PTMA HSPA8 RSL1D1 EEF1A1 TUBA1B RPL17 TUBA4B CFL1 LMNB2 SERBP1 TCP1 NUCLEOLIN RPS8 TUBB RPS2 GAPDH RPL10A MORC1 RPL7A STING1 HSPA9 H1-3 MYH9 H4C1 FAU ALDOA XPO5 KPNA2 GRN HARS1 ALB RPL28 RPL31 SLC25A5 TUBB4B RPL4 HSPA1A RPS10 RPL6 RPS3 RPS6 ACTB NPM1 ACTN4 RPS14 LDHA PEX26 LMNB1 RPL12 TUFM PSMA4 RPS4X CBLN4 RPS3A ATP5F1A DARS1 MYL6 H2AC20 RPL29 RPL7 VN1R5 EIF4A1 CSTA TRIM21 ALDH18A1 RPL18 RPL35 RPL13 PGAM1 DBN1 SLC25A6 MDH2 RPL15 RPS18 RPS5 ARF3 EEF2 RPLP0 ATP1A2 RPL23 RPL19 RPLP2
Column: Table_2.xlsx-STING-US2-基因名称

Paper: PMC11250390
